Gene lists read by software from the paper's tables and supplementary files (Rummagene). Names were converted to human gene symbols, whatever the organism studied; row order is not kept.

Genes (9): TP53, RUNX1, STING1, FLACC1, XBP1, CASP8, PLCE1, CHEK2, ALDH2
Column: bgz026_suppl_supplementary_table_1.docx-0-Unnamed_1; bgz026_suppl_supplementary_table_4.docx-0-Gene
Caption: a dominant and a recessive model of inheritance were similar to the additive model (**Supplementary Table 1**)  Click here for additional data file

Genes (7): XBP1, PLCE1, FLACC1, RUNX1, TP53, CHEK2, CASP8
Column: bgz026_suppl_supplementary_table_3.docx-0-Gene; bgz026_suppl_supplementary_table_2.docx-0-Gene
Caption: the 11 SNPs genotyped in both study samples under the allelic additive model (Table **3**)  Click here for additional data file

Paper: PMC6556703
